Paper: PMC10704271
Gene lists read by software from the paper's tables and supplementary files (Rummagene). Names were converted to human gene symbols, whatever the organism studied; row order is not kept.

Column: nihms-1940895.nxml--Unnamed_1
Caption: use in functional assays. Other protocols, with their recommended use, are briefly described in **Table 11**  Fluorochrome-conjugated antibodies used for phenotypic identification of differentiated DC subsetsAntigenCD3CD16CD19CD20CD34CD56CD303/CD304CD45CD11cCD123CD141CD14CD163HLA-DRCLEC9ACD2CD1cCD15live/dead
Genes (11): CD2 NCAM1 CD34 PTPRC FUT4 CD14 IL3RA THBD CD19 CLEC9A CD163
